Paper: PMC10067419
Source: Rummagene, which extracts columns of genes from supplementary tables. Genes are given as human symbols even where the study used another organism, and not in the table's order.

Column: CAS-114-1616-s005.xlsx-Table_S3-Table_S4_The_upregulated_genes_in_CTCs_compared_with_PTCs
Caption: that were upregulated in CTCs compared with PTCs (eight genes) is shown in Table **S4**  Table S4  Click here for additional data file
Genes (7): KLF7, KLF6, ZNF451, RHOB, TUBA1A, ACAT2, CCND1

Column: CAS-114-1616-s002.xlsx-Table_S4-Table_S5_The_upregulated_genes_in_CTCs_of_subgroup_1_compared_to_subgroup_2_in_case_10
Caption: 62 genes significantly upregulated (p‐value ≤0.01) in subgroup 1 compared with subgroup 2 (Table **S5**)  Table S5  Click here for additional data file
Genes (58): EMB, PLK4, CCNB2, POLQ, TK1, ZNF680, CDC6, FOXM1, NUSAP1, BRCA1, DTL, CENPF, PCLAF, BLM, RAD51AP1, SKA3, BUB1B, MTBP, CHAF1B, CCNA2, BABAM2, CDCA7, P2RX5, ESYT1, CENPO, FBLN1, ZWINT, KIFC1, MCM10, TROAP, GINS1, ASF1B, CDC45, PKMYT1, RASSF7, MND1, CRIP1, CDK5RAP1, DHFR, TEDC2, SPAG5, PARPBP, POLD1, CENPH, FAM111B, MYBL2, CDCA7L, E2F7, JADE3, KIF15, BIRC5, CENPN, TOP2A, TONSL, CLSPN, CSTF2T, PIMREG, EXO1

Column: CAS-114-1616-s004.xlsx-Table_S2-Table_S3_The_top_5_of_the_expressed_genes_in_CTCs
Caption: highly expressed genes (68 genes) in CTCs. These 68 genes are listed in Table **S3**  Table S3  Click here for additional data file
Genes (64): MLLT11, ATP5F1C, HSBP1, CCND1, ACTB, FTL, MYL6, EIF1, RPL5, HNRNPDL, UBC, MARCKS, MIF, ATP5F1A, H3-3B, BEX1, RPL15, DDX5, PTMA, JPT1, HSP90AB1, RPS8, SARAF, SKP1, RPL32, GAPDH, CFL1, PEBP1, RPS14, EEF1A1, HSP90AA1, RPS6, MAP1B, YWHAE, SRSF3, EIF3L, HDAC2, CALM2, EEF1G, HNRNPC, FTH1, RTN3, RPL37A, BTF3, RPL19, YWHAZ, LDHB, TTC3, AP2M1, UBB, RPL13, HNRNPA2B1, RPS19, RTN1, STMN1, TUBA1A, YWHAQ, RPS3, RACK1, TMSB10, RPL8, ACTG1, UCHL1, DPYSL2
